Paper: PMC10635544
Gene lists read by software from the paper's tables and supplementary files (Rummagene). Names were converted to human gene symbols, whatever the organism studied; row order is not kept.

Column: pone.0290358.s003.docx-0-Gene
Caption: ranked in the neighborhood analysis-based candidate gene prediction (median rank 39 among 504 genes) (**S2 Table**)  Predicted ranking of each collagen regulation genes through co-expression network constructed by 10 other known genes involving collagen regulation.(DOCX)  Click here for additional data file
Genes (11): COL11A1 COL4A2 P3H3 P4HA1 PCOLCE2 SERPING1 SERPINH1 SMOC2 SPARC TGFBI THBS1
